Paper: PMC5929918
Gene lists read by software from the paper's tables and supplementary files (Rummagene). Names were converted to human gene symbols, whatever the organism studied; row order is not kept.

Column: nmc-58-103.nxml--Injury_level
Caption: were improved or no change in four cases each and one case had died (**Table 3**)  Clinical outcomes of nine patients with a spinal fracture and ankylosing spondylitisC6T12C7C5T7L1
Genes (5): CD6, CYRIB, C7, C5, C6
